Paper: PMC13809193
Gene lists read by software from the paper's tables and supplementary files (Rummagene). Names were converted to human gene symbols, whatever the organism studied; row order is not kept.

Column: 41698_2026_1651_MOESM2_ESM.xlsx-Sheet1-Table_S1_Specific_information_on_295_platinum_resistance_genes
Genes (295): ABCB1, ABCB5, ABCC1, ABCC2, ABCC3, ABCD2, ABCG2, ABRAXAS2, ACSS2, ADAM17, ADAM9, AGR3, AKR1C1, AKR1C3, ALDH1A1, AMBRA1, ANKRD1, ANXA2, ANXA4, AREG, ARIH1, ATP11B, ATP7A, ATP7B, AURKA, AXL, BAG3, BCAT1, BCL2, BIRC2, BIRC3, BIRC5, BMPR1A, BRCA1, BRCA2, BSG, CAMK2D, CARD10, CASP14, CBS, CCL2, CCL25, CCL5, CCN1, CCNA2, CCND1, CCNE1, CCNI, CCR9, CD24, CD274, CD44, CDCP1, CDH2, CDK2, CDK4, CDK7, CHEK1, CHUK, CIP2A, CLDN7, CLIC1, CLOCK, CLPTM1L, CLU, COL11A1, COL3A1, COL6A3, COX7A2, CRYAB, CSF1, CSF1R, CTNNB1, CUEDC2, CUL4A, CUZD1, CXCL10, CXCL12, CXCR4, CYP1B1, DAXX, DDR1, DERL1, DIAPH3, DKK1, DKK3, DUOXA1, DVL3, E2F1, E2F2, EDNRA, EGFR, EHD1, EIF4G2, EME1, ENG, ENPP2, EPCAM, ERBB2, ERBB4, ERCC1, ERCC2, ERCC3, ERCC4, ERCC5, ERCC6, ERCC8, ETS1, EXO1, EZH2, EZR, FANCD2, FAP, FASN, FEN1, FGF1, FN1, FOSL1, FOXC2, FOXM1, FUBP1, G6PD, GADD45A, GAS6, GCLC, GDF15, GFRA1, GLI1, GLI2, GLS, GLS2, GOLPH3, GOLPH3L, GPRC5A, GSN, GSR, GSTM4, GSTP1, GSTT1, HCFC1R1, HDAC1, HDAC4, HECTD3, HELQ, HIF1A, HMGB1, HMOX1, HOXA13, HOXA4, HOXB13, HOXB3, HOXB7, HOXD8, HSF1, HSP90AA1, HSP90AB1, HSPA1A, HSPA5, HSPB1, ID1, IGF2BP3, IKBKE, IL11, IL6, IL6R, ITGA5, ITGA6, ITGB1, JAG1, JAK2, KIF20A, KIT, KLF5, KRT18, KRT5, L1CAM, LAMTOR5, LDLR, LIN28A, LIN28B, LNPEP, MAFG, MAL, MAP1LC3A, MAP2K1, MAST1, MDM2, MELK, MGMT, MICU1, MMP10, MMP2, MMP7, MMP9, MRE11, MT1A, MT2A, MTDH, MTRR, MUC5B, MVP, MYD88, NACC1, NANOG, NAP1L3, NEDD8, NES, NFE2L2, NFKB1, NOTCH3, NQO1, NT5E, NTS, NTSR1, PAK1, PAK5, PDK1, PGD, PGK1, PIK3CA, PLK1, PLK2, POLD1, POLD2, POLD3, POSTN, POU5F1, PRDX3, PROM1, PRR13, PRSS1, PTK2, RAD51C, RAD52, RBBP8, RECQL4, RELA, RELB, REV1, REV3L, RIF1, RNF2, ROR2, RUNX3, S100A7, S100A9, SERPINB3, SIRT1, SIX1, SLC25A1, SLC31A2, SLC7A11, SMARCA2, SMARCA4, SMO, SOD2, SOX10, SOX2, SOX8, SOX9, SPARC, SRSF2, STAT3, STAT5A, STAT5B, SUSD2, TBX2, TERT, TET1, TFAM, TGFB3, TIE1, TMEM98, TNFAIP8, TOP3A, TOPBP1, TP63, TPT1, TRIM27, TRIM65, TWIST1, UBE2S, UBR5, UCP2, UIMC1, URI1, USP35, WFDC2, XIAP, XPA, XPO1, XRCC1, XRCC5, YWHAZ, YY1

Column: 41698_2026_1651_MOESM3_ESM.xlsx-Sheet1-Unnamed_1
Genes (949): ABHD12, ABI1, ABTB2, ACAP2, ACBD3, ACSL3, ACTN1, ACTN4, ADAM10, ADAM9, ADAMTS1, ADGRG1, ADK, AFDN, AFF4, AGAP1, AGFG1, AGPAT2, AGR2, AGR3, AGTRAP, AHNAK2, AHR, AKAP13, ALCAM, ANKLE2, ANKRD10, ANKRD33B, ANKRD37, ANKS1B, ANO6, ANXA1, ANXA11, ANXA2, AOPEP, APLP2, APOL1, AQP3, AQP5, ARCN1, ARF4, ARGLU1, ARHGAP29, ARHGAP32, ARHGEF12, ARID1B, ARID5B, ARK2N, ARL4C, ASAP1, ASAP2, ASXL1, ATF3, ATF5, ATP11A, ATP13A3, ATP1A1, ATP1B1, ATP1B3, ATP2A2, ATP2B4, ATP5F1A, ATP5F1B, ATP5F1C, ATP5F1D, ATP5F1E, ATP5IF1, ATP5MC1, ATP5MC2, ATP5MC3, ATP5ME, ATP5MF, ATP5MG, ATP5MJ, ATP5MK, ATP5PB, ATP5PD, ATP5PF, ATP5PO, ATP6AP2, ATP6V0B, ATP6V0C, AUTS2, B3GNT5, B4GALT1, B4GALT5, BABAM2, BCAT1, BCL10, BCL2L1, BCL9L, BEX3, BHLHE40, BIRC3, BMPR2, BRD4, BRD7, BRI3, BST2, BTBD9, BTG2, BUD23, BZW1, C19orf33, C1R, C1S, C2, C3, C6orf132, CA8, CAB39, CADM1, CALM1, CALR, CALU, CAMK1D, CAMK2N1, CANX, CAPG, CAPS, CARMIL1, CAV1, CAVIN1, CCDC186, CCDC47, CCDC6, CCDC71L, CCL28, CCN1, CCN2, CCND1, CCND2, CCNK, CCNL1, CCNY, CCSER1, CCT2, CD151, CD2AP, CD44, CD46, CD47, CD55, CD59, CD63, CD81, CD82, CD9, CD99, CDC42, CDC42BPB, CDCP1, CDH1, CDH3, CDK14, CDK17, CDK2AP1, CDKN1C, CDKN2A, CDKN2AIP, CDV3, CDYL, CEBPB, CEBPD, CEMIP2, CFB, CHI3L1, CHKA, CHODL, CIAO2B, CIB1, CITED4, CLCF1, CLDN1, CLDN10, CLDN3, CLDN4, CLDN6, CLDN7, CLDN9, CLIC4, CLSTN1, CMTM6, CNOT2, COBL, COL12A1, COP1, COPB1, COPS9, COXFA4L3, CP, CPSF6, CRIM1, CRIP1, CRY1, CRYAB, CSF1, CSRNP1, CST6, CTBP2, CTNND1, CTSB, CTSC, CTSD, CTSZ, CTTNBP2NL, CUL3, CXADR, CXCL2, CXCL8, CYP1B1, CYRIB, CYTH3, DACH1, DAG1, DDOST, DDX24, DDX3X, DEFB1, DEGS1, DEGS2, DEPP1, DHCR24, DIAPH1, DLG1, DMAC1, DNAJA1, DNAJB1, DNAJB11, DNAJC21, DNAJC3, DNASE2, DNTTIP2, DSC2, DSG2, DSP, DST, DUSP1, DUSP2, DUSP5, DYNC1H1, DYRK1A, DYRK2, ECE1, ECT2, EDN1, EEF1G, EFHD2, EFNA1, EGFR, EGR1, EHD1, EHD4, EHF, EIF2AK3, EIF3A, EIF3B, EIF4G1, EIF4G2, EIF4G3, ELF3, ELOB, ELOC, ELOVL1, EMP1, ENO1, EPCAM, EPHA2, ERBB3, ERBB4, ERG28, ERO1A, ERP44, ERRFI1, ESR1, ESRRG, ESYT2, ETS1, ETS2, ETV6, EXOC4, EXT1, EZR, F3, FABP5, FAF1, FAM107B, FARP1, FBLN5, FBXO11, FBXO2, FBXO32, FDX1, FGD4, FGF12, FHIP1A, FLNA, FLNB, FN1, FNDC3B, FOS, FOSB, FOSL1, FOSL2, FOXC1, FOXO1, FOXQ1, FRS2, FXYD3, GAB1, GAB2, GABARAP, GADD45A, GADD45B, GALNT1, GALNT3, GAS6, GATAD2A, GBP1, GET3, GINM1, GIPC1, GLDC, GLIS3, GLRX5, GLS, GMDS, GMEB2, GNAQ, GNAS, GNB1, GOLGB1, GPRC5A, GRAMD2B, GRIP1, GRN, H1-10, H1-2, H2AC6, HDAC9, HEBP2, HERPUD1, HES4, HIF1A, HIKESHI, HK1, HLA-A, HLA-B, HLA-C, HLA-E, HLA-F, HM13, HNRNPU, HSD17B12, HSP90AA1, HSP90B1, HSPA1A, HSPA1B, HSPA5, HSPH1, HYOU1, ICAM1, ID1, ID4, IER2, IER3, IER5, IER5L, IFI16, IFI27, IFI30, IFI6, IFIT1, IFIT2, IFIT3, IFITM1, IFNGR1, IFRD1, IGF2BP2, IGF2BP3, IGFBP2, IGFBP3, IL18, IL1RAP, IL4I1, IL6ST, IMMP2L, INHBB, INPP4B, IQCJ-SCHIP1, IQGAP1, IRF1, IRF2BP2, IRS2, ISG15, ISG20, ITCH, ITGA6, ITGAV, ITGB1, ITGB5, ITGB8, ITM2B, ITPKC, JARID2, JDP2, JMJD1C, JPT1, JPT2, JUN, JUNB, JUND, JUP, KAZN, KCMF1, KCNK1, KCNK15, KCNMA1, KCNQ3, KDM1A, KDM2A, KHDRBS3, KIAA1217, KIAA2013, KIF1A, KIF1B, KLF10, KLF4, KLF5, KLF6, KLK10, KLK8, KMT2A, KPNA4, KRT17, KRT18, KRT19, KRT23, KRT5, KRT7, KRT8, KTN1, LAMA3, LAMB3, LAMC2, LAMP1, LAMP2, LAPTM4A, LAPTM4B, LARGE1, LATS2, LCN2, LDHA, LDLR, LGALS3, LGALS3BP, LGMN, LGR5, LLGL2, LMAN1, LMNA, LMO7, LMTK2, LRATD2, LRIG1, LRMDA, LRRFIP1, LRRFIP2, LSR, LTBP1, LTBR, LY6E, LYN, MACC1, MACF1, MACROD2, MAFF, MAGI1, MAGI3, MAL2, MAML2, MAN1A2, MAP2K2, MAP2K3, MAP3K21, MAP3K8, MAP4K3, MAP4K4, MAP4K5, MB21D2, MBD2, MBD5, MBOAT2, MCAM, MCC, MCL1, MCU, MECOM, MED13L, MEIS1, MESD, MEST, MET, METRNL, METTL26, MFAP2, MFAP5, MFGE8, MGAT4B, MICOS10, MICOS13, MIDN, MINDY2, MMP23B, MMP24OS, MPZL2, MRPS24, MRTFA, MT-ATP6, MT-ATP8, MT-CO1, MT-CO2, MT-CO3, MT-CYB, MT-ND1, MT-ND2, MT-ND3, MT-ND4, MT-ND4L, MT-ND5, MT1E, MT1M, MT2A, MTAP, MTDH, MTHFD1L, MUC1, MUC16, MUC20, MUC4, MX1, MYADM, MYC, MYH9, MYO1D, MYO1E, MYO5B, MYO6, MYO9B, MYOF, NAALADL2, NAMPT, NAXE, NBDY, NCBP2AS2, NCEH1, NCKAP1, NCOA3, NCOA7, NDRG1, NDUFAF8, NDUFC2, NECTIN2, NECTIN3, NECTIN4, NEDD4L, NEDD9, NFIB, NFKB1, NFKBIA, NFKBID, NFKBIZ, NIPSNAP2, NMB, NME2, NOCT, NOP53, NPAS3, NPC1, NPC2, NPEPPS, NPTN, NR2F6, NR4A1, NR4A2, NSD3, NTN1, NUCB2, NXN, OSMR, OXSR1, P4HA1, P4HB, PACSIN2, PAFAH1B2, PAPOLA, PARD3, PARD3B, PARD6B, PARP14, PATJ, PAWR, PDCD10, PDE8A, PDIA3, PDIA4, PDIA6, PDK4, PDZK1IP1, PELI1, PELI2, PEPD, PERP, PHACTR4, PHLDA2, PICALM, PIGT, PIK3CA, PIM1, PITPNC1, PLAT, PLAUR, PLEC, PLK2, PLK3, PLPP3, PMAIP1, PMEPA1, PNN, PNPLA8, POR, PPFIBP1, PPIB, PPIC, PPP1R14B, PPP1R15A, PPP1R9A, PPP3R1, PRKAG2, PRKCE, PRKCI, PRKDC, PROSER2, PRSS22, PRSS23, PSMA6, PSMD12, PSME4, PTH2R, PTK2, PTP4A2, PTP4A3, PTPN2, PTPRF, PTPRG, PTPRJ, PTPRK, PTPRM, PTS, PUM1, RAB11FIP1, RAB21, RAB2A, RAB5IF, RABGEF1, RACK1, RAD21, RAD23B, RALGAPA2, RANBP9, RAP2B, RARRES1, RARRES2, RASA2, RB1CC1, RBIS, RBM25, RBM38, RBM39, RBM47, RBMS1, RCAN3, RCOR1, RDH11, RDX, REEP3, REL, RELB, RER1, RERE, RESF1, RETREG2, REX1BD, REXO2, RHEX, RHOB, RHPN2, RIGI, RIOK3, RIPK2, RIPK4, RLF, RNASEK, RNASET2, RND3, RNF19A, RPL17, RPN1, RPN2, RRAS2, RRBP1, RREB1, RSRC1, RTF2, RTL8A, RTL8C, RTN3, RTN4, RTRAF, RUNX1, S100A2, S100A4, S100A6, S100A9, SAA1, SAMD12, SAP18, SAT1, SBF2, SCARB2, SCD5, SCNN1A, SCPEP1, SCX, SDC4, SDK1, SEC11A, SEC31A, SELENOF, SELENOH, SELENOK, SELENOM, SELENOP, SELENOS, SELENOT, SELENOW, SEM1, SEMA3B, SEMA3C, SENP5, SEPTIN2, SEPTIN7, SEPTIN9, SERPINB1, SERPING1, SERPINH1, SERTAD1, SGK1, SGMS1, SGMS2, SH3BP4, SH3RF1, SHROOM3, SIK3, SINHCAF, SIPA1L1, SKIL, SLC20A1, SLC25A33, SLC2A1, SLC2A3, SLC34A2, SLC38A2, SLC3A2, SLC44A2, SLC45A4, SLC52A2, SLCO3A1, SLMAP, SLPI, SMARCA5, SMC4, SMC5, SMIM26, SMIM30, SMURF1, SMURF2, SMYD3, SNX9, SOCS3, SOD2, SORL1, SOS1, SOX17, SPATS2L, SPCS2, SPCS3, SPEN, SPIDR, SPINT1, SPINT2, SPON1, SPPL2A, SPPL3, SPTAN1, SPTBN1, SPTLC2, SRPRA, SRSF5, SSU72, ST14, ST3GAL1, STAT1, STK17A, STK24, STK3, STMP1, STON2, STRN, STT3A, STT3B, SVIL, SYNCRIP, SYNE2, SYNGR2, SYPL1, TACSTD2, TAGLN, TAP1, TAPBP, TASOR2, TC2N, TCEAL9, TCF7L1, TCIM, TEAD1, TECR, TES, TEX14, TFPI2, TFRC, TGFBR2, TGM2, THAP12, THSD4, TIAM1, TIMP1, TIMP3, TIPARP, TJP1, TJP2, TLE1, TM4SF1, TM9SF2, TM9SF3, TMBIM4, TMBIM6, TMCC1, TMED10, TMED4, TMEM123, TMEM165, TMEM179B, TMEM238, TMEM41B, TMEM59, TMEM87A, TMPRSS4, TNFAIP2, TNFAIP3, TNFRSF12A, TNFRSF21, TNFSF10, TOB1, TOMM5, TOMM6, TOP1, TP53BP2, TPM4, TRA2A, TRAM1, TRAPPC10, TRAPPC5, TRAPPC9, TRIB1, TRIM29, TRIM44, TRIO, TRIP11, TRIR, TSC22D2, TSHZ2, TSPAN1, TSPAN15, TTC7A, TUBA1C, TUBA4A, TUBB4B, TXNRD1, UACA, UBAP1, UBC, UBE2D2, UBE2H, UBE2M, UBE2S, UBE2V1, UBL3, UFD1, UGCG, UNC93B1, UQCRFS1, URI1, USP25, USP6NL, VCL, VCP, VEGFA, VMP1, VPS37B, VTCN1, VWA1, WEE1, WFDC2, WLS, WNT7A, WWC1, WWOX, WWTR1, XRCC5, YAP1, YBX3, YES1, YPEL5, YTHDF3, YWHAZ, YY1, ZBTB20, ZC3H12A, ZDHHC20, ZFAND3, ZFAND5, ZFC3H1, ZFP36, ZFP36L1, ZFP36L2, ZNF217, ZNF787, ZNRF2

Column: 41698_2026_1651_MOESM3_ESM.xlsx-Sheet1-Unnamed_2
Genes (208): ACTN4, AFDN, AGAP1, AKAP13, ANXA11, APLP2, APOL1, ARHGEF12, ARID1B, ASAP1, ASXL1, ATP13A3, ATP5F1E, ATP5MC2, ATP5MG, ATP5MJ, ATP5MK, ATP6AP2, ATP6V0B, BEX3, BRI3, BST2, BUD23, C19orf33, C6orf132, CALM1, CALR, CCN1, CCNL1, CD151, CD59, CD81, CD82, CD9, CDH1, CEBPB, CEBPD, CFB, CHI3L1, CIB1, CITED4, CLDN3, CLDN4, CLDN7, CMTM6, COPS9, CP, CTSD, CTSZ, CYRIB, DDOST, DEFB1, DHCR24, DMAC1, DNAJA1, DYRK1A, EEF1G, ELOB, ELOC, ENO1, EPCAM, ERBB3, ERBB4, ERG28, ETV6, EXOC4, EZR, FAF1, FGD4, FNDC3B, FOS, FXYD3, GBP1, GLRX5, GNAS, HIF1A, HIKESHI, HLA-A, HLA-B, HLA-C, HLA-E, HLA-F, HSP90AA1, HSPA1A, HSPA5, IFI16, IFI27, IGF2BP2, IMMP2L, ITCH, ITGB8, ITM2B, JMJD1C, JUN, JUNB, JUND, KAZN, KDM2A, KIAA1217, KLK8, KRT18, KRT19, KRT7, LAMP1, LAMP2, LCN2, LGALS3BP, LSR, LY6E, MACF1, MAGI1, MAML2, MECOM, MESD, METTL26, MT-ATP8, MUC1, NAALADL2, NAXE, NBDY, NDUFAF8, NDUFC2, NME2, NOP53, NPC2, NPEPPS, NR2F6, PARD3, PARD6B, PATJ, PDIA3, PDZK1IP1, PPFIBP1, PPIB, PPP1R14B, PRKCE, PSME4, PTK2, PTPRF, PTPRK, PUM1, RAB5IF, RABGEF1, RACK1, RBM39, RCOR1, RER1, RERE, REX1BD, REXO2, RHEX, RHPN2, RTRAF, SDC4, SELENOF, SELENOH, SELENOK, SELENOS, SELENOW, SEM1, SEPTIN7, SERPING1, SIK3, SLC34A2, SLC3A2, SLMAP, SLPI, SMIM26, SMURF1, SMYD3, SNX9, SPCS2, SPIDR, SPINT1, SPINT2, SSU72, STK24, STMP1, TAP1, TAPBP, TCEAL9, TEX14, TJP1, TMBIM6, TMED10, TMEM179B, TMEM238, TMEM59, TNFAIP2, TNFSF10, TOP1, TRA2A, TRAPPC9, TRIO, TRIR, UBAP1, UBC, UBE2H, UBE2M, UBE2S, UNC93B1, VWA1, WFDC2, WWC1, ZBTB20, ZFAND3, ZFC3H1, ZFP36L2

Column: 41698_2026_1651_MOESM3_ESM.xlsx-Sheet1-Unnamed_3
Genes (144): ACTN4, AKAP13, ANXA11, APLP2, APOL1, ATP13A3, ATP5F1E, ATP5MC2, ATP5MG, ATP5MJ, ATP5MK, ATP6V0B, BRI3, BST2, BUD23, C19orf33, C6orf132, CALR, CCN1, CCNL1, CD151, CD59, CD81, CD82, CD9, CDH1, CEBPB, CEBPD, CFB, CITED4, CLDN3, CLDN4, CLDN7, CMTM6, COPS9, CP, CTSD, CTSZ, CYRIB, DDOST, DEFB1, DHCR24, DMAC1, DNAJA1, EEF1G, ELOB, ELOC, ENO1, EPCAM, ERBB3, ETV6, EZR, FNDC3B, FXYD3, GBP1, GNAS, HLA-A, HLA-B, HLA-C, HLA-E, HLA-F, HSP90AA1, HSPA1A, HSPA5, IFI16, IFI27, ITGB8, ITM2B, JUNB, JUND, KAZN, KDM2A, KIAA1217, KLK8, KRT18, KRT19, KRT7, LAMP1, LCN2, LSR, LY6E, MACF1, MAML2, MESD, METTL26, MT-ATP8, MUC1, NAXE, NME2, NOP53, NR2F6, PARD3, PARD6B, PATJ, PDIA3, PDZK1IP1, PPP1R14B, PSME4, PTK2, PTPRF, PUM1, RAB5IF, RACK1, RER1, REX1BD, RHPN2, SDC4, SELENOF, SELENOH, SELENOK, SELENOS, SELENOW, SEM1, SEPTIN7, SERPING1, SLC34A2, SLC3A2, SLMAP, SLPI, SMURF1, SPINT1, SPINT2, SSU72, STK24, STMP1, TAP1, TAPBP, TMBIM6, TMEM238, TMEM59, TNFAIP2, TNFSF10, TRIO, TRIR, UBAP1, UBC, UBE2H, UBE2M, UBE2S, UNC93B1, VWA1, WFDC2, WWC1, ZFP36L2

Column: 41698_2026_1651_MOESM3_ESM.xlsx-Sheet1-Unnamed_4
Genes (85): ACTN4, APLP2, ATP13A3, ATP5MJ, ATP6V0B, BRI3, C19orf33, CALR, CCN1, CD151, CD81, CD9, CEBPD, CFB, CITED4, CLDN4, CLDN7, CMTM6, COPS9, CYRIB, DDOST, DHCR24, DMAC1, DNAJA1, EEF1G, ELOC, ENO1, EPCAM, ERBB3, EZR, FNDC3B, HLA-C, HLA-E, HLA-F, HSPA5, IFI16, ITGB8, ITM2B, JUNB, KAZN, KIAA1217, KLK8, KRT19, KRT7, LAMP1, LSR, LY6E, MACF1, MESD, NAXE, NME2, NR2F6, PARD6B, PDIA3, PDZK1IP1, PSME4, PTPRF, PUM1, RER1, REX1BD, RHPN2, SDC4, SELENOF, SELENOH, SERPING1, SLC34A2, SLC3A2, SLMAP, SMURF1, SPINT1, SPINT2, SSU72, STK24, TMBIM6, TMEM238, TMEM59, TNFAIP2, TNFSF10, TRIO, UBAP1, UBE2M, UBE2S, WFDC2, WWC1, ZFP36L2

Column: 41698_2026_1651_MOESM3_ESM.xlsx-Sheet1-Unnamed_5
Genes (20): ACTN4, APLP2, CDH1, CEBPD, CLDN4, COPS9, ELOB, ELOC, ITGB8, KAZN, KIAA1217, KRT19, KRT7, LSR, NR2F6, RHPN2, SDC4, SPINT1, SPINT2, STMP1

Column: 41698_2026_1651_MOESM3_ESM.xlsx-Sheet1-Unnamed_6
Genes (20): ACTN4, APLP2, CD59, CLDN4, HSPA5, ITGB8, ITM2B, KAZN, KIAA1217, KRT18, KRT19, KRT7, LAMP1, LSR, PDIA3, RHPN2, SDC4, SPINT1, SPINT2, STK24

Column: 41698_2026_1651_MOESM3_ESM.xlsx-Sheet1-Unnamed_7
Genes (20): ACTN4, BRI3, CCNL1, CLDN4, ELOC, EZR, ITGB8, KAZN, KIAA1217, KRT19, KRT7, LSR, MACF1, PDIA3, RER1, RHPN2, SDC4, SPINT1, SPINT2, STK24

Column: 41698_2026_1651_MOESM3_ESM.xlsx-Sheet1-Unnamed_8
Genes (20): ACTN4, APLP2, CITED4, CLDN4, ENO1, HSPA5, ITGB8, ITM2B, KAZN, KIAA1217, KRT19, KRT7, LAMP1, LSR, MESD, RHPN2, SDC4, SPINT1, SPINT2, UBE2S

Column: 41698_2026_1651_MOESM3_ESM.xlsx-Sheet1-Unnamed_9
Genes (12): ACTN4, CLDN4, ITGB8, KAZN, KIAA1217, KRT19, KRT7, LSR, RHPN2, SDC4, SPINT1, SPINT2
